Paper: PMC9507775
Source: Rummagene, which extracts columns of genes from supplementary tables. Genes are given as human symbols even where the study used another organism, and not in the table's order.

Column: 4835826.f1.docx-0-Table_S1_The_primer_sequence_used_for_qRT-PCR
Caption: Table S1: the primer sequence used for qRT-PCR. Table S2: the description of mitophagy genes. Table S3: the differentially expressed mitophagy genes in HCC with TCGA data. Table S4: the prognostic value of mitophagy genes in HCC with TCGA data  Click here for additional data file
Genes (8): PGAM5, ATG5, TOMM70, TOMM5, MFN1, SQSTM1, TOMM22, CSNK2B

Column: 4835826.f1.docx-1-Table_S2_The_description_of_mitophagy_genes
Genes (29): TOMM20, UBB, PRKN, ULK1, CSNK2B, CSNK2A1, PINK1, VDAC1, SQSTM1, MAP1LC3A, MTERF3, CSNK2A2, MFN2, SRC, MAP1LC3B, UBC, ATG12, TOMM7, TOMM5, ATG5, TOMM40, MFN1, TOMM6, RPS27A, UBA52, TOMM22, FUNDC1, TOMM70, PGAM5

Column: 4835826.f1.docx-2-Table_S3_The_differentially_expressed_mitophagy_genes_in_HCC_with_TCGA_data
Genes (25): TOMM22, CSNK2A1, MTERF3, SQSTM1, ATG5, CSNK2B, RPS27A, CSNK2A2, TOMM40, MFN1, UBA52, ULK1, VDAC1, TOMM70, TOMM7, TOMM5, SRC, ATG12, PRKN, FUNDC1, PGAM5, UBC, MAP1LC3B, TOMM20, PINK1

Column: 4835826.f1.docx-3-Table_S4_The_prognostic_value_of_mitophagy_genes_in_HCC_with_TCGA_data
Genes (19): SRC, TOMM40, FUNDC1, RPS27A, TOMM70, VDAC1, TOMM22, MTERF3, CSNK2A1, PGAM5, TOMM5, CSNK2A2, MFN1, UBC, SQSTM1, ATG5, ATG12, UBB, CSNK2B
